Paper: PMC6915934
Gene lists read by software from the paper's tables and supplementary files (Rummagene). Names were converted to human gene symbols, whatever the organism studied; row order is not kept.

Column: 12939_2019_Article_1089.nxml--Document_no
Caption: Table 3 and Table **4**  Analysis of the way equity is approached in UHC policy documents in Benin and SenegalC1C2C3C4C5C6C7C8
Genes (6): C4A C3 C5 C7 C6 C2
